Paper: PMC11225291
Gene lists read by software from the paper's tables and supplementary files (Rummagene). Names were converted to human gene symbols, whatever the organism studied; row order is not kept.

Column: 12014_2024_Article_9499.nxml-Table_2-Gene_name
Genes (67): COTL1, EEF2, ALYREF, SFPQ, CALM1, HMGB2, TPM4, PSME1, LAP3, HMGB1, LCP1, ALDOA, HLA-A, MYH9, PDIA6, KRT6A, TYMP, NUCLEOLIN, HNRNPU, RPL35, RRBP1, HNRNPM, IVL, GBP1, LSP1, RPL6, TMPO, AP3D1, MSN, SSB, PDIA3, HSPE1, FBP1, ARHGDIB, HCLS1, RPS19, CALR, S100A9, THRAP3, KRT6C, KRT16, TPM3, WARS1, NAP1L1, RPL8, S100A4, OGN, RPL5, LMNB1, ICAM1, RPL4, HSPA5, STAT1, FTL, TTR, RPS16, KRT17, HNRNPC, P4HB, MZB1, TNC, FLG2, CORO1A, ERP29, RPL13, CANX, PRKCSH
